Gene lists read by software from the paper's tables and supplementary files (Rummagene). Names were converted to human gene symbols, whatever the organism studied; row order is not kept.

Genes (9): MAPT, E2F4, NDUFA13, MYC, TP53, RBL2, E2F1, RB1, NRAS
Column: v1.xml-Table_1-UpstreamRegulator

Paper: PMC4976040
